Paper: PMC12765388
Gene lists read by software from the paper's tables and supplementary files (Rummagene). Names were converted to human gene symbols, whatever the organism studied; row order is not kept.

Column: mmc3.xlsx-Table_S3_MQ_proteingroups-Unnamed_6
Genes (192): MYOF, COG1, PPIA, SLFN12, DERA, MYH14, ADD3, MVP, GTF2I, ERC1, KRT1, RPN2, GAPDH, ZDBF2, USO1, MOB4, CUL4B, ACACA, PCCA, MAPRE1, RAD17, JCAD, HSPA9, VIM, CUL5, KIF5B, DET1, DIAPH3, TJP1, DNAJC13, ADD1, SYDE2, TGM2, PCMTD1, NFATC1, CDK5RAP2, WRN, SGSM2, LMAN1, APPL1, BGN, H4C1, PRSS1, CAND1, MYL6, WBP11, CD63, CAV1, ACTG1, SSNA1, ALYREF, ATP5F1A, RCN3, CFAP221, DLST, SCAMP3, MRPL3, CYB5R3, MYH9, FN1, ZSWIM8, FAXDC2, CAVIN3, HOOK3, TFRC, HSPA8, HNRNPL, CKAP4, TFG, KLHL25, PPFIA2, TPD52L2, SEC11A, STAG2, ANPEP, KRT5, PRSS3, HSD17B4, CD44, CLTC, KAT5, ELOB, ESYT1, PON1, TMEM121, FLNA, PDE4DIP, ALB, LNP1, KRT10, GGCT, PRICKLE2, MRC2, TMEM109, DCAF1, PC, TRIP11, OGDH, LMO7, AGTRAP, WAPL, SMC1A, PAQR4, HSPA5, MTHFD2, DLAT, HRG, PRKACG, PCM1, LMAN2, TIMP3, C1R, ALDH18A1, RPL23, FXR1, ACTBL2, RAD50, SSR1, DOCK7, CLTCL1, LRCH1, KRT2, RAD21, LDHA, USP15, VDAC1, COL1A1, BAG2, SLC25A3, DIAPH1, RABGAP1, STAG3, NEFL, INTS8, MCCC1, FUS, TMED9, PACSIN2, LMNA, HSPBAP1, RPLP1, HAND2, ARHGAP32, TNIP1, AKAP9, MYH10, ZNF175, STOM, ZNF280D, EWSR1, CCDC175, KIF14, TACC1, ACTB, RBM12B, SUDS3, STX12, TRAK1, RPL22, PRKACB, PARP9, UBA1, DDB1, RPL30, IFITM3, SMC3, SHMT1, AASDH, HSD17B10, KRT9, GSN, SMC1B, SPTAN1, GP2, CANX, AIFM1, SSR4, TRIM21, SUB1, FLNC, LRRC59, PDS5A, PRKAR2A, AOX1, KLHL2, PLEKHG4, CAVIN1, EHD3, OGT, STXBP1, CD72, CLCN1

Column: mmc4.xlsx-Table_S4_MQ_evidence-Unnamed_3; mmc4.xlsx-Table_S4_MQ_evidence-Unnamed_16
Genes (205): SSNA1, MAPRE1, COL1A1, TGM2, DLST, ACTBL2, ADD1, CKAP4, RAD50, VDAC1, LMNA, ZNF175, ALB, LMAN2, DERA, HOOK3, TMED9, KIF5B, AIFM1, FXR1, HSPA9, GTF2I, UBA1, GP2, HSPA8, A2M, HRG, PDE4DIP, HNRNPL, CLTCL1, ANPEP, TFG, TUBB, WRN, SMC1B, ALDH18A1, BGN, TNIP1, NEFL, HSD17B4, TPD52L2, CCDC175, PON1, AOX1, ZSWIM8, CLCN1, PLEKHG4, CAND1, MRPL3, TUBB4B, SUDS3, APPL1, USO1, BAG2, CUL5, FAXDC2, ADD3, SHMT1, LMAN1, ATP5F1A, KIF14, KLHL25, TRIP11, PPIA, SLC25A3, KLHL9, DOCK7, LRCH1, DCAF1, COG1, OGDH, KAT5, CYB5R3, CUL4B, OGT, MRC2, ALYREF, RAD17, PRICKLE2, KRT1, DNAJC13, MOB4, DET1, PCM1, TRAK1, FLNC, PC, MYL6, PRKACG, KRT9, FLNA, PRSS1, SSR1, TFRC, EWSR1, STAG3, KRT14, RABGAP1, DDB1, ARHGAP32, ANXA2, KRT2, STXBP1, HSPBAP1, HAND2, SSR4, TACC1, GSN, RPLP1, CFL1, INTS8, PAQR4, SEC11A, STOM, NFATC1, HSPA5, RCN3, CD44, TJP1, ACTB, LMO7, STAG2, PRKAR2A, MVP, CDK5RAP2, PRSS3, CD72, IFITM3, C3, JCAD, TMEM109, SUB1, TMEM121, MYH9, DLAT, MYH14, PPFIA2, WAPL, RPN2, LRRC59, ZNF280D, HNRNPR, PACSIN2, RPL23, SPTAN1, SLFN12, MCCC1, CD63, FUS, KLHL2, SCAMP3, MTHFD2, PDS5A, AGTRAP, HSD17B10, MYH10, SMC3, ZDBF2, LNP1, DIAPH3, LDHA, RPL22, C4A, KRT10, AASDH, ELOB, DIAPH1, CAVIN1, WBP11, KRT5, SGSM2, PABPC1, MYOF, CLTC, CANX, GAPDH, PARP9, CAVIN3, PRKACB, VIM, CFAP221, SYDE2, ERC1, TRIM21, H4C1, STAG1, EHD3, ACACA, RAD21, RPL30, SMC1A, PZP, ACTG1, TIMP3, USP15, GGCT, STX12, ESYT1, PCMTD1, FN1, RBM12B, AKAP9, CAV1, PCCA, C1R

Column: mmc5.xlsx-Table_S5_Diffex_PT1vsCont-Table_S5
Genes (428): SLC47A1, SYPL2, ENTPD1, EDIL3, IRX6, ABCC9, GPAT2, FGL2, PIK3R6, REM1, IRF6, PIK3R3, PLA2G4A, IL1RN, EXTL1, ERICH2, TGM5, TRIM67, LDLRAD4, SH3TC2, MYRIP, PSG9, EFNB2, BMP2, TMEM176B, ZNF704, ANKRD18B, EMB, IL1R2, COL4A4, ARFGEF3, CES1, LRRC25, MYL3, RPP25, PTCHD4, FCGR2A, FNDC7, DLX3, FLT1, ARSL, LMO3, MCIDAS, KCNS2, ADAMDEC1, HAND1, BATF, MECOM, PSCA, IGFBP2, CCDC102B, DGKG, HOXC11, COMP, ANKRD6, ZNF541, PGM5, SMIM43, COL4A6, CNTNAP2, CTAG2, LVRN, L1TD1, ACTC1, PPP1R1C, HAP1, KRTAP1-5, TXK, TMEM150C, P2RY6, UBE2U, KRT23, FBXL2, ESR1, ZNF730, RTN4RL1, TNFSF10, SNCA, TRIM63, GALNT3, ART5, PLIN4, APOBEC3H, STAB1, PPARG, HLA-DMB, SOX6, FGF10, ZPLD1, SLC7A14, C2orf78, RETREG1, ISM1, STMN2, NIPAL4, BMP4, HSD17B3, FYB1, OIT3, CHI3L1, DCHS2, SLC22A3, GABRA5, BDKRB2, ENPP4, WNT11, LRATD1, ZSWIM5, FLG, OSBP2, EYA1, PDE10A, CCR1, SLITRK1, C3orf80, RNF157, CREG2, CXADR, TMEFF2, TAS1R1, MYEF2, POSTN, FRMPD1, FAT3, DISP2, MYEOV, RGL3, XKR5, SLC6A15, ANKFN1, ERBB4, SAMD5, CXCL1, DUSP4, TLCD4, IL33R, IL18RAP, MTSS1, PLXDC1, LGR5, NCF2, PPFIA2, GRM1, PF4V1, ADH7, CD4, KLHDC7B, SLC24A3, KCNA4, PDE3A, CCDC68, HHATL, PIEZO2, PTGS1, CFAP299, SULF2, DDX43, ST6GALNAC3, HCLS1, CCL11, ITGA7, TCF21, SDK1, RGS9, CCL28, SYNDIG1, SLC40A1, CSF2RB, AS3MT, VAV3, KIF13B, EVI2B, ABCA12, NEFH, CYYR1, RBP1, TINAGL1, RHBDL2, TNFRSF11A, LRP1B, TEC, SACK1B, PLXDC2, HRK, BTBD16, GUCY1A1, TAGLN3, HS6ST3, CD22, TTC9, TLX2, SLC2A14, CXCL6, EGFLAM, TMT1B, NPIPB15, THSD1, PCDH1, ST6GAL1, IL17RB, NTN4, ST8SIA6, TNFSF15, IGF1, CYP24A1, DSG2, PAX3, PCSK1, NPTX1, MYH1, MERTK, TM4SF4, PAG1, OCLN, GABRG1, SPESP1, ANKRD1, CD36, SNX10, PARD6G, IL18R1, SLC16A6, BEX2, PPP1R1B, SLC47A2, MYPN, ADRA1D, PPP1R9A, ALPL, IGF2BP1, CARMIL1, SYT14, DLX1, CPVL, SRGAP3, TMEM178B, SPTBN5, SPATA22, IL6, PDE3B, C1orf115, TRPC6, LAMA3, TRIM55, PADI2, ADRB2, AQP7, KRTAP1-1, PCSK2, STAG2, SYT15, PPP2R2B, GBP3, CPA6, DCLK1, DIO2, INA, KRT15, PPP4R4, MTUS1, ERMN, DUOX2, CAVIN2, CCDC190, GALNT13, SCN1A, NOX5, TRIM74, EPGN, DUOXA1, TMEM26, NAP1L2, TMEM176A, CLUL1, ADCY1, CLEC12A, L1CAM, OVCH1, RPS6KL1, SYCE1, ABCA13, SAMD12, PSG7, CYRIA, ADCYAP1R1, CHDH, ACVR1C, ANKS1B, ROBO2, EYA2, MCF2L2, NALF1, TFPI2, MAP2, CSRNP3, NEB, ITIH5, GPR160, PCDH10, TTN, PILRA, RAP1GAP, PPM1L, RASIP1, WNT4, INHBE, CHRM2, ST8SIA5, GDF6, CDS1, PNMA2, PSG4, LHB, FAM162B, TNFRSF8, TMEM35A, SHANK2, KCNA3, GSTT1, LYPD6B, CCND2, SERPINA1, GPRIN3, COL17A1, ANO3, ATRNL1, FAM228A, NGFR, CCDC39, P2RX7, KCTD4, SRD5A2, ADAMTSL3, GALNT17, SLC38A11, ACAN, DAPK1, MUSK, ARHGEF28, KIAA1671, B3GNT5, CASP12, GPR87, TOX2, EXOC3L2, HEYL, FRRS1L, ITGB3, DMD, PRUNE2, KIF26B, PAX9, MRAP2, CNGA3, CDH18, MC4R, KCNS3, KCNF1, GPR183, SEMA3E, NMNAT2, ST8SIA1, SLC14A1, PCDH20, ODAD2, RASEF, PLEKHA7, ZNF727, KCTD19, FOXC2, DUOX1, SERPINI1, CXCL3, DOCK3, SERPINF2, OOEP, TP63, ADAM28, PLPP2, PAK3, KLKB1, CCNO, STYK1, GYG2, ANK1, RIPOR2, SYT5, CDH10, MSR1, HLA-DOB, THSD7A, CDKL2, RRAGD, GREB1L, ESPNL, F2RL1, WNT16, SUSD5, SEMA6A, P2RY1, SIM2, PODXL, IRF4, TPRG1, NR5A2, HAVCR2, ANGPTL5, RELN, APOE, KCNMB2, HOXC10, OR1E2, CHN2, SLC26A8, CHRNA9, MITF, GOLGA7B, CNIH3, PLCB4, TMC4, SCIN, RGS7, ST6GALNAC2, GPRC5A, XKRX, NKX2-6, SCARA5, PALMD

Column: mmc6.xlsx-Table_S6_Diffex_PT3vsCont-Table_S6
Genes (1126): VAT1L, POU2F2, PTPRC, MAGEL2, FAR2, BCL11A, ATF7IP2, NECAB2, PKIB, PGBD5, CHRM3, CDC50B, CYP26B1, TIMP4, LRRC4C, DSP, LGI2, CHDH, AADAC, TGM5, ENAM, TAS1R1, BEAN1, PRKAG3, RASL11A, HYDIN, CFH, KCNB1, IGFBP5, RASGRP1, BAIAP2L1, GBP5, AQP1, LLGL2, MYOCD, EFNA1, POU2AF3, KLHDC7B, DBNDD1, TENM2, RXFP1, ANO3, STMN2, BMP3, NKAIN3, VNN1, KIF26A, CHST6, PDE1A, HRK, CTNNA3, GRM5, SLCO2B1, NECTIN4, PRKG2, LDHD, CSMD3, VTN, PLGLB2, EPAS1, RASEF, WFIKKN2, ALDH1A1, CRACR2A, PTPRE, PLCE1, ARHGDIB, PALMD, P3H2, PCSK1, MEIOB, F11R, DNAJC6, MARVELD2, CPA6, PAQR5, KCNH3, CRISPLD1, ST6GALNAC3, CXCL14, HOPX, S1PR5, PRDM16, RNF125, C3orf52, SLC47A2, NXPE2, ITM2A, KIAA1671, BRSK2, KCNA4, SYBU, KERA, PRR29, LCE1C, ABCB1, COCH, FIGN, FABP4, GRPR, ALB, APCDD1, PTGDR2, PLAAT3, NKD1, PDE11A, CATSPERB, GJB2, CAMK2N2, CST1, GIMAP2, OGN, DLX1, C3, TRIM67, MAOB, ATP6V1B1, TENT5C, PLK2, PSG4, FOXF1, ECHDC3, IL1RAPL1, PITX1, SLC38A11, INPP5D, FOXN1, SPARCL1, LYPD6B, CLDN24, PDE1C, TMEFF2, SAMD5, PSG11, PITX2, CNTNAP3, NOX4, LYPD6, TCIM, GGT5, ABCA8, TRMT9B, ADAMDEC1, LIME1, CLEC3B, NPNT, GPD1, ABTB3, SORCS2, SCUBE3, WNT4, TMC6, HOXC10, STRA6, KCNA3, CLDN1, BCL2A1, ADH1A, EPHA6, SCN5A, CEACAM1, PDZD2, C10orf105, COLEC10, GABRB2, LAMA5, IGFBP7, HS6ST3, DLX2, ZNF860, LAMP5, SLC17A7, FGFBP2, PLXNC1, DEF6, FRZB, USP43, SPRY1, SLC30A10, GLIS1, SBSPON, TSLP, ANKRD30B, PPP1R1C, SLC22A3, KCNK15, NTF3, ANXA9, TLR1, ASB16, ARRB1, DISP2, MAF, GRIA1, FABP5, RGL3, GALNT18, TMEM176B, TRIM29, DMD, PTPRB, SHC4, PAK6, CAMK1D, TDO2, GSTT1, PGR, TGFA, SVIP, GTF2H2, CCNJL, FAM13C, CNTN3, NRXN3, IL20RA, THSD7B, DDX43, PRIMA1, SPTSSB, MARCKSL1, LGALSL, ANO1, MUC20, ITGA2, POU2F3, TMEM132D, ITGA1, KRABD1, SCN1A, KRT12, SERTAD4, RBM46, CCDC110, APBB1IP, SPTLC3, ST8SIA2, SLIT1, TAS2R1, DGKB, SEL1L3, RGPD1, GABBR2, PLCH2, FOXA1, SCN9A, MYPN, INSRR, LAMA3, PPP2R2B, PLCG2, DLX3, CYTL1, PALM3, SPTBN2, GPM6B, GDF10, GFRA1, ENPP6, CHGB, GJA5, SLAMF8, KCNC4, VCAM1, ADAMTS5, ALDH1A2, IL12B, CCDC102B, ZBTB7C, TM6SF1, MUSK, GPR183, FAM20A, ATRNL1, CATSPER1, SLC16A14, RAB37, USH2A, TMEM130, TMEM176A, HSPB3, MMRN2, SH2D1A, LEFTY2, WNT7B, MLLT11, NEFL, AOX1, OR1N2, PYGM, SCN2A, FAM107A, BCAM, ADAM28, H1-1, CH25H, KCND3, KHDRBS3, TUBB2B, STON2, MYRIP, NPTX2, DNAH6, KCNN2, SLC6A17, LRRC36, ADH1B, STARD5, MMP8, PDLIM1, ZNF423, LIPH, MMP7, TRPC6, XDH, COL14A1, CLEC2A, FOXL2NB, GAD1, CPNE7, TTC12, SACK1C, ABCC2, RIPK3, WNT2, RERG, PLEKHA7, TAFA2, P2RX5, PSG6, TBX4, TSPAN2, CALCRL, ADM, LAMC3, MPPED2, CCDC148, PRL, FGF16, ELAVL2, NTN4, NDNF, HTR1F, EFEMP1, AMDHD1, FMO2, DMRTA1, P2RY1, SCN4B, MMP28, TACSTD2, GDA, ANXA10, ALX4, LIF, PHYHD1, ZNF704, METTL24, PSTPIP1, NRXN2, B3GALT5, RIPOR2, DGKG, ADGRB3, FER1L6, PTGER2, MAPK15, CHRNA9, OR1Q1, ATP6V1C2, TBXAS1, APBA2, DMRT3, PDE5A, LY6K, ADIRF, OR7D2, PROCR, SYT5, HOXD10, NTRK2, FAT3, PIK3AP1, LRRN3, THRB, ENPP4, PSG3, CPZ, DUOX1, LRP1B, PPP1R14C, MTMR8, CD163L1, IL20RB, PCDH17, CRYBB2, EDIL3, SLC12A8, UNC13A, EMCN, FILIP1L, LGALS4, SLC16A6, C5AR2, OR1J2, TNNT3, SERPINA1, CREB3L3, ADGRF5, DAAM2, FIBCD1, RRAGD, AKR1B10, DPY19L2, FAM90A1, GAP43, COX6B2, DLL1, CLCN1, SYNDIG1, ICAM5, ZNF365, TSPAN18, HOXD11, ARFGEF3, IGF1, C7, CCN5, TEX36, FLG, CDH18, MAL2, FLRT3, GUCY1A2, PRRG4, GIMD1, PLPPR4, DRD1, SLC47A1, STON1-GTF2A1L, PLA1A, C7orf57, SSMEM1, FRMD4B, SEMA3B, GAS2, ADRA2A, FGL2, CYYR1, ASB5, LRRC2, HLA-DRA, LMO2, PSORS1C1, HOXA13, SCN7A, MC4R, PPARGC1B, CNTN1, F2RL1, SGCA, SARDH, SOX6, ANKK1, LPAR3, MSR1, PDLIM3, ITGB2, TPRG1, CYP27C1, CNTNAP3B, TP63, ZIC4, INHBB, ATP6V0D2, GSG1, CD163, ZNF208, HOXD1, PLAC8, CATSPER2, SLC35F2, PPP4R4, PHACTR1, COL9A3, GPRC5A, IGSF3, CCN1, MMP10, GCNT4, TMOD1, MMP21, CCNA1, HOXA6, TNIP3, TMEM200C, EPCIP, GJB3, CD9, GLI1, COL4A4, HLA-F, HECW1, AR, PSG9, TNFSF14, KCNJ6, TNFSF13B, PTHLH, OR51E2, PLS1, CEMIP, GNA14, SRD5A2, FAM131B, FAM169A, OOEP, FBXO2, HEYL, LDHC, STK32A, SCN2B, SLPI, LMCD1, CYP2S1, CORIN, ENPP2, FRMD3, LCNL1, KDR, SERPINB2, CYP3A7, NHSL2, EPS8L1, LHX9, SLC52A1, SDK1, SLC14A2, MAP3K7CL, OR1J4, RGS20, SCN3A, KCNA1, CRMP1, FSTL4, AQP9, CD22, IRX6, ACVRL1, MAGEB17, EPHA5, CHRDL1, TLX2, PVRIG, RAI2, HDAC9, ANKRD45, TBX2, ESR1, WDFY4, PREX2, COL8A1, FOLR3, SCRG1, CCDC144A, PTPRT, LNX1, PTPRD, NUDT10, GPAT2, CDH5, PTGS1, ABI3, IRX1, ISG20, INSYN1, IGFBP2, CP, KSR2, TULP2, SYT1, INSC, ENPP5, KLHL13, P2RY14, CAPSL, SELENOP, RPS6KL1, NCKAP5, STYK1, IL17RB, NSG1, TTN, SLC14A1, PRSS22, TOX, DHRS3, SPP1, MREG, SCARA5, PDE6B, FRMD5, PIANP, B3GALT2, MGAT3, CCKAR, CDH13, ZNF804A, G0S2, IGFBP3, GLDN, SELENBP1, CLDN22, GDNF, ABCG2, LGR5, DRC5, BHLHE22, CILP, CDH4, KBTBD11, CLCA2, ABLIM2, HAO2, CLDN4, TMPRSS7, ITGA10, PODXL, GLP2R, PATE2, PTX3, CDH6, ATP6V1G3, PCP4, CDH8, LY75, SPOCK3, ERMN, SLC13A3, HPN, NR3C2, JPH2, PLA2G2A, BEX1, SYTL5, ST6GAL1, CLIC6, BCO1, DLGAP1, CSF2RB, REM1, SULT1C2, MSTN, SLC2A14, PTPRO, ULBP1, GRB14, CSRNP3, ASPN, ADGRB1, FGF14, HOXA3, L1CAM, HOXA2, NEFM, MGST1, LRFN5, ANKRD18B, CCDC141, CPN2, TMEM178B, GATA2, ERVMER34-1, PCSK2, L1TD1, TNFRSF13C, DLL4, PHKA1, ABCG1, SEMA3D, PDE3B, PAM, WFDC1, SCN11A, PDIA2, CCDC39, PLCD4, DIO2, CYP2W1, THPO, CLU, BDKRB1, PI15, GPR158, CADM1, SLC2A12, PHACTR3, EBF1, F3, MYH2, CLDN2, CYP2J2, WSCD2, NKX2-6, ALX1, GREB1L, KIT, KRTAP2-3, CLDN7, EEF1A2, FMO1, SOX15, HOXA5, SPTA1, NRCAM, TEX35, ANKRD2, SERPINI1, FGF10, BCL11B, ACTL8, HAVCR2, IL1A, ARSG, VGLL3, ENTPD8, ANO4, MAP7D2, NCAM2, PTGER1, GADL1, PCLO, PLAAT5, SH3GL2, ADH1C, LSP1, FNDC1, KCNT2, IL7R, ACOT1, CHI3L1, RPTN, EPDR1, DDO, HPD, SYT9, KCNC1, LXN, RGS2, SLC60A1, EMX2, FCGBP, KIF6, DNAJC22, MMP27, ST8SIA1, PTCHD4, KLHL4, RIPK4, KRTAP1-1, MALL, ANK3, MERTK, PRLR, ADGRG1, CA4, NDST3, INKA2, ST6GALNAC5, PSG1, CACNG7, KCNJ15, FGD5, SDK2, EFNB2, RP1, SLC12A6, RUNX3, FXYD6, SSUH2, ELFN1, ASB9, FAM167A, SLC7A14, GJA3, IGSF5, SH3RF2, SEL1L2, CYP3A7-CYP3A51P, PKD1L2, KIAA1210, ITIH5, SLC18A2, APOA1, HYAL1, NTSR1, ICAM4, ZNF385D, EGF, ADAMTS19, LRATD1, SFRP4, TMIE, TCEAL2, GPSM3, RET, AMZ1, COL26A1, ODAD2, LVRN, SUSD2, CYRIA, ACSL6, OR5B21, F2RL2, SOX5, OCLN, SALL4, NMB, POMZP3, CTTNBP2, WLS, LYPD1, TTC9, DOK6, MAMDC2, KRT16, PTPN3, GLYAT, FOXL2, FOXD4, PLAAT4, CKMT2, RSPO3, STC1, PCDH7, SESN3, KCNS2, ZNF280A, RNF128, TBX15, ALPL, PHOSPHO1, DTX4, MFNG, AJAP1, ANKRD1, KIAA1755, SNCG, INPP4B, NCF2, ADAMTSL3, TMEM71, NEDD9, SPINT2, PLPP2, LOXL4, FMN1, KLKB1, MAP7, ADGRD1, BACH2, CFI, TAFA5, SLC1A3, SEMA4D, RHOU, MYOZ3, RNF112, DUSP4, CASS4, BCAS1, TSHZ2, P2RY12, SMCP, CYP24A1, PIK3C2B, SLIT3, HHIP, GNGT2, CDS1, PTPRN2, BHMT, RTL3, NEBL, TRHDE, PLEKHG6, CCDC88C, ADAMTS15, STOX2, HOXD9, MYH15, VAX2, SOX11, HMSD, ACSBG2, RASGRF2, PTGDS, PROSER2, SALL1, SLC1A2, RARB, PSG7, HFM1, FAM9C, GRTP1, SLC27A2, OR52N4, RARRES1, ANGPTL5, MTUS2, MYCL, LPAR6, GALNT6, TBX1, DNAH10, PLAAT1, LRP5, CHN2, TCF21, HS3ST1, BANK1, TMEM255B, TSPAN7, ADAMTS8, PDZRN4, NTRK1, LHX2, LGALS9, MMP1, AQP3, ZIC1, EREG, TNFSF9, SIM2, C1QTNF7, ADAMTS17, ADA, CBX2, VWA2, ANKFN1, CERS4, CYP7B1, NPC1L1, COL23A1, FOXA2, CD200, TRIM55, DAB1, TNNT1, MED12L, PTCH2, FCGR2A, CNNM1, MAB21L2, APOD, KCTD19, TAGLN3, PADI2, PIP, FMO3, ERBB4, CYP3A5, ST8SIA6, IGSF9B, PSG2, FRMPD4, GALNT16, EYA4, PLCB1, MYO16, LUZP2, LRATD2, MAP2, HSPA6, TNFRSF21, ACAN, DNAJC12, SFRP1, MYO1D, LIN7A, THBS4, ZBTB16, GFRA2, ADGRL4, TACR3, TM4SF1, CX3CL1, IGSF1, FNDC5, CD24, DOC2A, SYN3, CNKSR2, PCDH1, ENPEP, USP44, ARHGEF35, HECW2, CLEC12A, SHISA3, TPD52L1, MAB21L3, RSAD2, KAZALD1, PLAT, TOX2, TFAP2C, SOWAHB, ZSCAN31, B3GALT1, TM4SF19, AKR1B15, FZD10, RCAN2, ANXA13, SLC28A3, LRAT, SLC16A9, AICDA, CHST15, FIGNL2, SLITRK4, KCNF1, DDIT4L, FRMD7, CITED4, OSBPL10, RGS1, EMB, ST8SIA5, RUNX1T1, ROBO4, SSTR1, SLC25A21, TM4SF18, IQSEC3, CLEC2B, MKRN3, THSD7A, ZSWIM5, NRN1, SRGN, TMEM59L, MCAM, SOX9, TAC3, RENBP, P2RX1, TTR, DNAH11, CHD7, SPHKAP, IL22RA1, ROBO2, GRIN3A, TCHH, CSGALNACT1, LCE1F, CYTH4, STAC, THBS2, PHYHIP, CA9, GRIP1, ELFN2, ZG16B, ESYT3, HS3ST5, MYOM1, SULF2, NFE2L3, CAV3, SIX2, VSIG1, CNTNAP2, KRT19, FGF18, OTULINL, CALB2, TNFRSF11B, ADH7, RETREG1, KRT81, ADCYAP1R1, PAPLN, LEP, PTPRZ1, ADAMTSL2, TSPAN33, PEX5L, WASHC2A, GPRIN3, ACVR1C, OAS1, GREM1, NTN1, AFF3, LRRC15, PAX9, MOB3B, STK32B, FMNL1, FAIM2, SUSD3, PDE10A, DPYS, WNT11, TNS4, ELMO1, MGP, VIT, TEX15, MARK1, ITGA8, TGFB2, ADGRG2, OXTR, CD79B, RSPO2, DMRT1, KCTD4, MLIP, GALNT14, EDNRB, IGF2BP1, RAC2
